Paper: PMC12566316
Gene lists read by software from the paper's tables and supplementary files (Rummagene). Names were converted to human gene symbols, whatever the organism studied; row order is not kept.

Column: metabolites-15-00637.nxml-Table_1-Gene
Genes (22): APOE BSCL2 CLU DGAT1 FITM1 GPX1 GPX3 GPX4 HMOX1 HSP90AA1 HSPA4 HSPD1 NQO1 PLIN2 PLIN3 PLIN4 PLIN5 PPARG SIRT1 SIRT2 SOD1 SOD2
